Paper: PMC12834866
Gene lists read by software from the paper's tables and supplementary files (Rummagene). Names were converted to human gene symbols, whatever the organism studied; row order is not kept.

Column: 12672_2025_4327_MOESM15_ESM.xlsx-Table_S9_The_list_of_top_100_c-Table_S9_The_list_of_top_100_co-expressed_genes_of_KIF13A_expression
Genes (98): ABL1, ALKBH8, AMMECR1L, ANKRD13C, AP4E1, ATMIN, ATXN1, BCL2L13, BLOC1S6, BLTP3A, C11orf58, CAB39, CAMSAP2, CDC27, CDYL, CFAP97, CLASP1, CLIP1, CPSF2, CSNK1A1, DDX6, DHX29, DIP2B, EIF3A, EP300, EPC2, ERCC6L2, EVI5, EXOC5, EXOC6B, EXOC8, FAM168B, FBXO11, FBXW2, FCF1, FEM1B, FUBP3, GBF1, GCC1, GIGYF2, GPR107, GTF2A1, GTF2H1, GTF3C4, HERC3, HNRNPH2, HNRNPK, KCTD20, KDM1B, KIDINS220, KLHL28, MAP4K5, MATR3, MCC, METTL14, MFN2, MIB1, MIEF1, NAA30, NBR1, NDST1, NOP9, NUDT3, NUP153, OGFOD1, OTUD7B, PUM2, RAB14, RAB3GAP1, RIPK1, RLIM, RNF20, RO60, SEC24B, SP3, SRPK2, TAF1, TANC1, THRAP3, TNKS2, TNPO1, TOR1AIP1, TRIM39, TRIP11, TRIP12, UBQLN1, UBQLN2, UBR3, USP47, WDR26, YLPM1, ZC3H7B, ZFAND3, ZFP91, ZNF197, ZNF24, ZNF770, ZSCAN29
